Paper: PMC11611908
Gene lists read by software from the paper's tables and supplementary files (Rummagene). Names were converted to human gene symbols, whatever the organism studied; row order is not kept.

Column: 41598_2024_73088_MOESM1_ESM.docx-0-Abbreviations
Genes (5): BGN, TNIP1, SYNM, SLC40A1, VTN
